Paper: PMC10013987
Gene lists read by software from the paper's tables and supplementary files (Rummagene). Names were converted to human gene symbols, whatever the organism studied; row order is not kept.

Column: 11033_2023_8346_MOESM3_ESM.doc-0-Gene_symbol
Caption: Supplementary file3 (DOC 245 KB)—Supplementary Table 2. Andrographolide-related target genes via PharmMapper Database
Genes (281): MAOB, PRKCQ, PAH, MAPK8, ACADM, PADI4, NOS2, PNP, PROCR, ZAP70, FDPS, HRAS, HPN, CCL5, F2, SULT2B1, ADH5, NMNAT1, PIM1, RHEB, RXRG, BLVRB, LSS, PTPN6, RBP4, CDK2, RAP2A, FKBP1B, FABP6, PPP1CC, ADH1C, S100A9, PAK5, PGF, DDX39B, ITGAL, PPARG, CDK5R1, TEK, GBA1, PIK3R1, NQO1, CBS, SULT2A1, RAB5A, PNMT, SELP, HSPA8, WAS, BST1, GSTM1, DUT, EPHB4, HMOX1, CYP2C9, FKBP1A, MMP2, BHMT, TRAPPC3, FNTA, LCN2, CDK7, FOLH1, PAPSS1, ESRRG, DHODH, DOT1L, NR1H4, TTPA, CTSS, RHOA, SETD7, EIF4E, PDHB, PLA2G10, PPARD, ADAM33, F10, ITPKA, ESRRB, DUSP6, STS, PLK1, ARG1, CASP1, CTSD, PGR, PSAP, CMA1, MAPKAPK2, EGFR, SERPINA1, IL2, DUSP26, MAPK10, RNASE2, BACE1, MTAP, GSTZ1, SPARC, CCNT1, KIF11, VDR, ABO, SHBG, CLEC4M, CCNA2, BIRC7, HSP90AB1, OTC, MMP9, F7, GCDH, MMP13, APOA2, PLA2G2A, HNMT, BRAF, PCK1, CDC42, CHEK1, HMGB1, ESR1, CRABP2, NR3C1, HSD11B1, ARHGAP1, PYGL, LGALS7, TNNC1, CASP3, ABL1, TYMS, ACP3, SOD2, FABP7, SELE, RORA, CFD, ADAM17, AR, TGM3, CA1, CTSF, MMP3, HSD17B11, NR1I3, HCK, AKT2, KIT, ARG2, CFB, AKT1, ANG, CBR1, HINT1, OAT, REN, DTYMK, PDK1, MDM2, GSTA1, DCK, MAPK14, HDAC9, ADK, GRB2, CYP2C8, MMP8, HSD17B1, GSTP1, HNF4G, HSP90AA1, PTK2, AKR1C3, ANXA5, SRC, CTSB, IGF1R, CHIT1, AMY2A, SEC14L1, MME, RNASE3, NR1H3, THRA, GSTM2, GCK, RAB11A, SULT1E1, GNPDA1, TGFB2, EPHX2, DHFR2, CDK6, RXRB, HADH, FABP4, PPIA, GSTA3, JAK3, SORD, ITK, MAPK1, THRB, STAT1, HEXB, NR3C2, PLAU, RXRA, PDPK1, MMP16, MMP12, BCL2L1, PTPA, PKM, AMY1A, NT5M, GC, DPEP1, GLO1, NR1I2, KAT2B, GSR, AKR1C2, CTNNA1, GMPR, TTR, MET, DCPS, AURKA, PRKACA, LCK, NQO2, HPRT1, ELANE, AKR1C1, ERBB4, PTPN11, CA2, LTA4H, CES1, SYK, UCK2, FABP5, ARL1, SDSL, BCAT2, GSK3B, CSNK1G2, YARS1, ADH1B, GSTT2B, CTSK, AGXT, AMD1, CASP7, MIF, CDADC1, JAK2, GP1BA, ALB, PIK3CG, EEA1, FGFR1, MMP1, FECH, NR1H2, METAP2, F11, TNKS, HPGDS, DPP4, WARS1, FABP3, NOS3, BMP2, MTHFD1, PPARA, BCHE, TGFBR1
